Paper: PMC6588942
Source: Rummagene, which extracts columns of genes from supplementary tables. Genes are given as human symbols even where the study used another organism, and not in the table's order.

Column: 12885_2019_Article_5845.nxml--Gene
Caption: (score > 0.85), SIFT (score < 0.05), PolyPhen (score > 0.85), GERP (score > **2**)  InDels identified from the 54 year old proband in comparisonwith his motherLRTM1ZNF717OR5H15UGT2B4RP1L1OR52M1SSTR1LRRC37A3SPTBN4DEFB128SIRPB1EBF4ZFP64BAGE2,BAGE3EFCAB6
Genes (14): EFCAB6, ZNF717, OR52M1, EBF4, DEFB128, SPTBN4, LRTM1, LRRC37A3, SSTR1, UGT2B4, ZFP64, OR5H15, RP1L1, SIRPB1
